Gene lists read by software from the paper's tables and supplementary files (Rummagene). Names were converted to human gene symbols, whatever the organism studied; row order is not kept.

Genes (581): MSLN CLIC6 SMPDL3B FASTKD4 KCNN3 RGS14 GPC5 EME2 ARHGEF19 ZG16B LBX2 NDST1 L1TD1 SRD5A3 SLC17A9 GFOD1 PSPH SHISAL1 TCP11 TOM1L2 CD244 CLCN1 SLC67A2 SPINK1 VASH1 DCDC2 STK31 GRK1 SIRPB2 DBNDD1 COX6B2 HHIPL2 FGFBP2 SSC4D PCDHB8 ATP1B2 FBLL1 FLVCR1 SLC5A4 SKP2 ADPRH SIGLEC5 MDGA1 IGFBP2 ABCC3 CMBL SLC30A4-AS1 TFAP2C UST MCC MCM8 DHRS11 GRHL3 SGCE SMAD9 KIF17 TTLL6 LYG1 NKAIN4 EPHA7 SOST DDX11 RNF207 MYO7B SLC23A3 ADA2 LIME1 EMC9 EXOSC5 ZNF486 CETP LILRA1 NMUR1 PDZD2 RCSD1 REEP1 THBS4 UTS2 ECRG4 LAMP5 NOSTRIN MAG KIR3DL1 ADH4 ODAD1 HOXC8 CACNB3 MUC20 FAM124A CENPO MRPL36 TACC3 DOCK3 FSTL4 CCL14 MESP1 FCGR2C PLA2G5 SLC25A41 SERINC2 CFAP276 CDH19 CTIF LRP2BP ZNF322 CYP2D7 SGCA RHOJ FAR2 ALDH2 LY86 EYA2 GPRIN1 TMEM184A MMRN1 SV2A TNS2 BORA ATP8B3 NCCRP1 WFDC6 CAPN12 GRTP1 CPT1B SLC1A7 BMP8A TRAP1 CFHR3 SPIRE2 HLA-DRB5 BACE2 PROK2 NLRC4 FSIP2 PADI4 PLCXD2 GEN1 GCNT4 LIMD1 PDCD6 GSTM5 SPC25 PON1 SULT1C2 TGM1 LGSN ENPP3 CABLES2 POU5F1 CIB2 TMED3 STAB2 ADAM11 SEC14L1 KIAA0408 APOC1 FIGNL1 ZNF738 C1QTNF2 TMTC4 CCDC13 GJB3 SLC26A1 LYPD6B TMTC1 MEFV TMEM61 F2RL1 FCER1G TMPRSS6 TMT1B SLC16A6 CDC7 AADAC TTC24 SLC16A7 CRACD STOML3 RUFY4 AMH CLSTN2 FHAD1 WASF1 APOBEC3B MARVELD3 BTNL9 DNAH6 TIE1 TMC2 ICA1 FMO3 PCSK9 PLEKHA6 RGS5 TICRR LILRB3 INSL3 SLC9A3 MIF C1QTNF6 GALNT13 UPK3B ANO7 PDE8B CAPN8 JAKMIP1 KIF6 LIMK1 TMCC3 SLC19A3 SNX22 SECISBP2L IGSF11 CDH10 WFDC3 NME4 AGPAT4 KANK4 P3H2 INMT CALML6 SLC12A7 CES1 GABRP APOBEC3A PLSCR4 S100A4 KCNK15 CPED1 C14orf132 CDH24 ARHGAP11A MYO1F C1orf115 GATA5 C1orf141 PDZRN3 CDX1 AIM2 SIM2 LRP8 ZNF217 AANAT PPM1N SASS6 KNOP1 RASGRF1 NARF LMTK1 RNF43 SPTBN1 ELOVL4 CCHCR1 MNMIP1 NFATC4 CFAP91 CCDC167 ALG1L2 LRRN1 CRHR2 HTR2B LMOD1 PLEKHA8 SIGLEC16 TM4SF4 CNGA1 EFCAB13 KRT39 COA6 MYOM2 F10 CHTF18 CSF2RB MMP15 CLDN3 B4GALT4 NEXN IL20RA LGALS4 CDKL1 PSORS1C2 S1PR4 TEKT5 SLC25A13 MAP10 IL34 KIF25 RETREG1 SLC5A9 ABHD11 UTP25 FGG CARD14 ZNF138 TBC1D3L PLEKHH2 BHMT2 RMI2 STARD9 URB1 TRPV3 MFAP2 THEMIS2 GPR17 DECR2 GRIN2D NIPSNAP1 HOXC9 STEAP1B TCF19 PARD6B DDO MEST GIMAP8 IL27 GTSF1 KLB TMEM74B CHI3L2 KDELR3 BHLHE41 TPBG CDH15 ZNF117 MRGBP IL17RD LHCGR TMEM190 OSCAR CD300C FLACC1 FPR1 NDNF MYO18B ACOT11 SACK1D AGT CCDC154 MAB21L3 BPIFA1 GRHL1 SLC6A3 GSDMB SEC14L6 CHI3L1 NPW ZNF793 LEFTY2 NSUN2 APOL4 PPP4R4 ARHGAP44 UMODL1 CENPN KLRG2 CCDC137 HOXC6 ARHGAP33 ZMYND15 FAT2 CXCL16 EPS8L1 RHCE LRRC4 FKBP11 TRPV1 CHML CREB3L4 LHX4 OIP5 VSTM2L RNF157 FTCD NCAPG2 SMUG1 TOX2 FBN3 ADSS1 DBF4B RSPO4 TDRD5 CYP4B1 FMO2 HSD17B13 EPN3 IGL CBX8 CST5 WIF1 ATAD3B SORD FAT1 MARCO MYZAP QTGAL CRELD2 NME2 SRD5A1 DNTTIP1 SRMS WNT2B ENO3 ARHGEF37 CFAP57 GIPC2 CBS POLR1G MAPK10 IL22RA1 ARHGAP40 SEC14L3 BPHL SLC26A6 ANKRD36 SERTM1 AK4 CDC25A BTNL8 LIMS2 LBP KIAA0040 LRRC8C MYO19 SYNGR3 CLDN10 PCDHGA1 TPSB2 ELAPOR1 GIPC3 ATIC AP3B2 GPAT2 SLC5A6 HAPLN3 PDF P2RX6 AQP5 TUBB2B MT1A SEMA4B CDK5RAP3 ACSM5 ZNF114 RASAL1 GCAT CHAF1A ERVH48-1 PNMT ACP6 SRGAP2C FBXO2 LYZ PRCD SALL4 LHFPL6 ZGRF1 FAM227A STON1 CLDN18 PAQR6 FA2H IL33R CFAP210 CHPF2 GLDN BRIP1 MMP17 BCAS1 MFSD6L KRT23 ZNF257 CHRM2 PRSS35 SYN2 SPATC1L CNDP1 ATP6V1C2 NLRP2 KIAA0319 FRAS1 CAMK2A TMEM232 NEK5 DLX3 ZP3 HSD17B2 B4GALNT1 TMEM63C SNTG2 BEAN1 ANKRD34B CFD CD101 PCDHA7 PFN4 SYCE1L CCBE1 OTOGL IZUMO1 OVGP1 GLIPR1L2 ESPNL NPNT CYB5A ASNS C2CD4A ARHGEF10 MTCL3 ANGPTL1 SPDL1 COL25A1 KNSTRN FAM124B NXPE3 S100P B3GNT3 KAT2B P2RX2 RHBDL1 DYNLT5 SLC7A9 EPHB1 LOC102723407 APLP1 SPTBN5 HECW1 ELOVL6 RFX8 BARD1 IYD LILRA6 HOXB2 LRRC15 CENPU ADH1C PLOD2 ST6GALNAC2 ERV3-1 SHANK3 LSR PFN2 COL28A1 CIMIP6 HYAL1 FAXC FANCD2 CNGA3 GAL3ST2 FANCA MET PLEKHG4B SLC4A3 CYP4F11 AHNAK2 SPRYD7 AMIGO1 RAPGEFL1 NIPAL1 MTMR11 MTMR10 AOC1 CYBRD1 CST2 KBTBD12 MST1 MCM6 GJB5 RNF182 MAEL MXD3 GAD1 HAGHL F2RL2 HORMAD1 SLC14A1 MASP1 RPH3A P2RX1 COLGALT2 ASCL5 RFC4
Column: Table2.XLSX-Sheet1-Table_S2_F-statistics_and_R-squared_values_for_the_genetic_instruments_used_in_the_Mendelian_randomization_analysis

Genes (7): HSD17B13 HLA-DRB5 SECISBP2L SMAD9 IZUMO1 GJB3 CD244
Column: Table6.XLSX-Sheet1-Unnamed_7

Genes (53): LIME1 SMAD9 FLACC1 SYNGR3 PCSK9 PDZRN3 LBX2 GAL3ST2 LMTK1 B4GALNT1 TRAP1 CLDN18 ANGPTL1 IZUMO1 SLC16A7 EPHA7 CPED1 RNF157 ARHGAP33 LIMS2 SECISBP2L TTC24 CCHCR1 HSD17B13 MYZAP DLX3 HLA-DRB5 PRCD LHCGR CST2 GIPC3 SMUG1 MFAP2 CD244 SPINK1 MXD3 RGS5 SLC67A2 KIR3DL1 STEAP1B PSORS1C2 CMBL MAG NPNT SLC6A3 ARHGEF10 GJB3 F2RL2 DCDC2 CRACD TOM1L2 BHMT2 POLR1G
Column: Table4.XLSX-Sheet1-Table_S4_The_results_of_colocalization_analysis

Genes (8): HSD17B13 IZUMO1 SMAD9 PRCD HLA-DRB5 SECISBP2L CD244 GJB3
Column: Table5.XLSX-Sheet1-Unnamed_7

Genes (11): PRCD SMAD9 HSD17B13 SECISBP2L CPED1 IZUMO1 POLR1G GJB3 FLACC1 CD244 HLA-DRB5
Column: Table13.XLSX-Sheet4-Table_S13_Druggability_of_gene_potentially_causally_associated_with_lung_adenocarcinoma

Genes (7): GJB3 HLA-DRB5 CD244 HSD17B13 PRCD IZUMO1 SMAD9
Column: Table7.XLSX-Sheet1-Unnamed_7

Paper: PMC11291359
